Paper: PMC7803352
Source: Rummagene, which extracts columns of genes from supplementary tables. Genes are given as human symbols even where the study used another organism, and not in the table's order.

Column: CTM2-11-e285-s003.xlsx-P1O-GeneName
Caption: Supporting Information  Click here for additional data file
Genes (6): NRG1 ASXL1 APC SOX9 FSTL5 TP53

Column: CTM2-11-e285-s003.xlsx-P1T-GeneName
Caption: Supporting Information  Click here for additional data file
Genes (6): AFF3 NRG1 SOX9 TP53 APC FSTL5

Column: CTM2-11-e285-s003.xlsx-P3O-GeneName
Caption: Supporting Information  Click here for additional data file
Genes (6): ADAMTS20 SMARCB1 MSH6 AMER1 KLF4 CDKN2B

Column: CTM2-11-e285-s003.xlsx-P3T-GeneName
Caption: Supporting Information  Click here for additional data file
Genes (7): AMER1 KLF4 SMARCB1 MSH6 CDKN2B ADAMTS20 AR

Column: CTM2-11-e285-s003.xlsx-P4O-GeneName
Caption: Supporting Information  Click here for additional data file
Genes (10): RUNX1T1 ETV4 APC TP53 SOX9 MSH6 AMER1 FBXW7 SMAD4 LRP1B

Column: CTM2-11-e285-s003.xlsx-P4T-GeneName
Caption: Supporting Information  Click here for additional data file
Genes (9): ETV4 AMER1 FBXW7 TP53 APC SMAD4 LRP1B MSH6 SOX9

Column: CTM2-11-e285-s003.xlsx-P5O-GeneName
Caption: Supporting Information  Click here for additional data file
Genes (32): AMER1 RECQL4 ERBB2 FBXW7 AXIN2 CSF1R CDH11 KMT2C TET2 GJB2 TP53 GSTP1 NRG1 FCGR3A NIN AFF3 MTRR ZNF521 IKBKE ERBB3 PDE4DIP SYNE1 PML TCF3 NLRP1 CHD7 MYH9 CD79A BRCA1 AKAP9 DPYD FANCA

Column: CTM2-11-e285-s003.xlsx-P5T-GeneName
Caption: Supporting Information  Click here for additional data file
Genes (42): APC CD79A LRP1B IKBKE FANCA SMAD2 PIK3CA DST ERBB2 PIK3CD BRCA1 FCGR3A BCR TET2 MTRR TCF3 SYNE1 NRG1 CDH11 NIN CHD7 WRN ADAMTS20 NLRP1 KMT2D CSF1R AKAP9 ERBB3 ZNF521 ABCB1 PML MYH9 DPYD AMER1 RECQL4 KMT2C PDE4DIP FBXW7 AXIN2 GJB2 PIK3CG GSTP1

Column: CTM2-11-e285-s003.xlsx-P6O-GeneName; CTM2-11-e285-s003.xlsx-P6O-Gene_refGene
Caption: Supporting Information  Click here for additional data file
Genes (34): CHD7 CIC CASP8 ABCB1 TNK2 XRCC1 TSC2 EP400 ADAMTS20 MST1R CUL4A MYH9 PIK3CD FOXA1 PRKAR1A TSHR IRS2 BAP1 FBXW7 SUFU TCF7L2 PLCG1 TET2 LRP1B APC DST BCOR PRDM1 FBXO7 STK11 CSMD3 PER1 IKBKE PIK3CA

Column: CTM2-11-e285-s003.xlsx-P6O-Genecode; CTM2-11-e285-s003.xlsx-P6O-Gene_ensGene
Caption: Supporting Information  Click here for additional data file
Genes (33): TCF7L2 BCOR CUL4A IRS2 MYH9 ADAMTS20 TNK2 PER1 LRP1B PLCG1 PIK3CA TSHR TET2 BAP1 XRCC1 CHD7 CASP8 DST EP400 CSMD3 ABCB1 PIK3CD SUFU FOXA1 MST1R PRKAR1A APC FBXO7 PRDM1 TSC2 STK11 FBXW7 CIC

Column: CTM2-11-e285-s003.xlsx-P6T-GeneName; CTM2-11-e285-s003.xlsx-P6T-Gene_refGene
Caption: Supporting Information  Click here for additional data file
Genes (44): LRP1B ERBB3 ERBB2 FGFR4 CIC PIK3CA TSC2 CASP8 FBXO7 TET2 CUL4A PRDM1 ABCB1 FBXW7 SUFU NOTCH1 BAP1 FOXA1 TCF7L2 PRKAR1A XRCC1 APC STK11 BCOR FSTL5 SYNE1 TNK2 PIK3C2B PLCG1 CSMD3 PER1 MYH9 KMT2D DST ADAMTS20 IKBKE TSHR IRS2 PIK3CD MST1R ERBB4 CHD7 KMT2C EP400

Column: CTM2-11-e285-s003.xlsx-P6T-Genecode; CTM2-11-e285-s003.xlsx-P6T-Gene_ensGene
Caption: Supporting Information  Click here for additional data file
Genes (43): SYNE1 ERBB3 CIC FOXA1 FGFR4 FBXW7 CUL4A PIK3CA ERBB2 CHD7 ADAMTS20 XRCC1 LRP1B TSHR KMT2D STK11 APC NOTCH1 TNK2 FSTL5 PIK3CD KMT2C ABCB1 PIK3C2B MYH9 SUFU FBXO7 CASP8 PER1 CSMD3 PRKAR1A IRS2 BAP1 TCF7L2 EP400 BCOR ERBB4 PLCG1 DST TSC2 PRDM1 MST1R TET2

Column: CTM2-11-e285-s003.xlsx-P7O-GeneName
Caption: Supporting Information  Click here for additional data file
Genes (19): KMT2C SYNE1 IRS2 TCF7L2 TET2 FGFR2 TCF3 CDH11 NOTCH4 ABCB1 FOXA1 PIK3R1 MST1R SETD2 TNK2 ROS1 DST ADAMTS20 MTRR

Column: CTM2-11-e285-s003.xlsx-P7T-GeneName
Caption: Supporting Information  Click here for additional data file
Genes (16): DST ADAMTS20 MST1R ACVR2A PIK3CD PIK3CA ABCB1 APC IRS2 FOXA1 MYH9 TCF7L2 ERBB3 TNK2 TET2 LRP1B

Column: CTM2-11-e285-s003.xlsx-P9O-GeneName
Caption: Supporting Information  Click here for additional data file
Genes (37): KMT2D ATR IL7R ROS1 IRS2 CDH11 PIK3CG AXIN2 PIK3R1 TET1 IL2RB DST FGFR1 APC CYP2B6 RHBDF2 GATA2 PDE4DIP LTF NRG1 ABCB1 MYH11 CYP2D6 SMAD4 SYNE1 DOCK8 BCR TCF3 MTRR SERPINA1 LAMA2 PIK3R2 KMT2C MSH6 PTPRD BRCA1 SETD2

Column: CTM2-11-e285-s003.xlsx-P9T-GeneName
Caption: Supporting Information  Click here for additional data file
Genes (32): CYP2B6 KMT2C ABCB11 MSH6 NOTCH4 MAP3K1 ERBB2 AMER1 MTRR CYP2D6 AXIN2 IL7R IRS2 SYNE1 BRCA1 LTF TET1 RHBDF2 TET2 LAMA2 ROS1 IL2RB ATR SERPINA1 GATA2 TCF3 PTPRD AFF3 BCR MYH11 DST CDH11

Column: CTM2-11-e285-s003.xlsx-P10O-GeneName
Caption: Supporting Information  Click here for additional data file
Genes (35): DOCK8 AXIN2 TP53 PSMB1 KDR MYH9 HNF1A SLCO1B1 ERBB2 STK11 DST SYNE1 BRCA1 PDE4DIP TPR BCL10 RECQL4 TCL1A KMT2C PIK3CA ROS1 ADAMTS20 TET1 FSTL5 NUP214 KRAS KAT6A FLCN SDC4 LRP1B MTRR DNMT1 MST1R PML PMS2

Column: CTM2-11-e285-s003.xlsx-P10T-GeneName
Caption: Supporting Information  Click here for additional data file
Genes (27): ROS1 KDR STK11 SYNE1 BRCA1 MTRR BCL10 KAT6A PIK3C2B PDE4DIP FLCN DNMT1 TET1 SDC4 PSMB1 RECQL4 MYH9 TPR DST KMT2C SLCO1B1 HNF1A ABCB1 TCL1A PML CDH11 NUP214

Column: CTM2-11-e285-s003.xlsx-P11O-GeneName
Caption: Supporting Information  Click here for additional data file
Genes (23): TP53 LIFR NOTCH1 CDH1 KMT2C IL7R SYNE1 SMAD2 ERBB2 THBS1 KRAS KNL1 SETD2 BRCA2 CDH11 TSC1 SETBP1 APC MTRR MAP3K1 TET1 TCF3 RNF213

Column: CTM2-11-e285-s003.xlsx-P11T-GeneName
Caption: Supporting Information  Click here for additional data file
Genes (25): LIFR KNL1 LRP1B TCF3 SYNE1 BRCA1 SETBP1 PIK3CG TET1 IL7R PDE4DIP NOTCH2 PMS2 ERBB2 TSC1 KRAS EGFR KMT2C RNF213 ABCB1 APC TET2 BRCA2 THBS1 UGT1A5

Column: CTM2-11-e285-s003.xlsx-P12O-GeneName
Caption: Supporting Information  Click here for additional data file
Genes (35): PKHD1 TET1 KNL1 TET2 BRCA1 BCR PDE4DIP CUX1 TCF3 DST MYH9 POLE MTRR BRCA2 PARP1 IL2RB RECQL4 GBGT1 SETD2 EPHB4 MAGEA1 TNK2 KMT2C CDH11 PTPRD ROS1 IKBKE DCC NRG1 SETBP1 RET SERPINA1 UGT1A3 DOCK8 POU5F1

Column: CTM2-11-e285-s003.xlsx-P12T-GeneName
Caption: Supporting Information  Click here for additional data file
Genes (43): RET BCR KMT2D DCC DOCK8 GBGT1 BRCA1 SYNE1 POU5F1 NRG1 PTPRD SETBP1 TCF3 SMAD4 MYH9 PIK3R2 UGT1A3 ROS1 PKHD1 POLE FGFR1 PDE4DIP KNL1 PIK3CG BRCA2 ADAMTS20 SERPINA1 ABCB1 IL2RB MAGEA1 PARP1 KMT2C NOTCH4 CUX1 TNK2 SETD2 NOTCH1 EPHB4 AXIN2 DST WRN TET1 IKBKE
